Paper: PMC5667508
Gene lists read by software from the paper's tables and supplementary files (Rummagene). Names were converted to human gene symbols, whatever the organism studied; row order is not kept.

Column: SC-006-C5SC00560D.nxml--Gene_name
Caption: that have only one possible phosphorylation site per peptide. Of the eight remaining proteins (**Table 1**)  A list of phosphoproteins and their phosphorylation sites that show increased levels in lung cancer tissue compared to adjacent normal tissue aSTIM1HDGFPGK1LCP1MCM2RALYCDC2L5TAGLN2
Genes (7): RALY LCP1 STIM1 MCM2 TAGLN2 PGK1 CDK13

Column: SC-006-C5SC00560D-s002.xlsx-198_protien-303T_divide_303N_2-Gene_Name
Caption: Click here for additional data file
Genes (196): ESYT1 TMEM40 TPD52L2 SUDS3 PRKAR2A HS1BP3 MYO9B TGOLN2 TRA2A SGPP1 SGTA APBB1IP PALLD PGRMC1 HNRNPD CAMK2D ZC3H18 BAD KTN1 PHACTR4 DEK DBN1 TRA2B DKC1 RBM39 SNRNP70 DES PGRMC2 SCAMP2 PI4K2A SEC31A RAF1 PHRF1 STARD10 MLF2 ARGLU1 TAGLN2 PSMB10 TCEA1 HMGA1 PLEKHA6 ITPR1 RCSD1 CAVIN1 BCKDK SPAG9 STARD3NL PRKAB1 RBM15 SON SH2D3A PSMA3 SORBS1 TOMM70 TCOF1 MYO18A C1orf35 SERBP1 MTFR1L TRAFD1 YAP1 HNRNPA3 G3BP1 HSPB1 PLEC SH3PXD2A SMARCC2 EEF1D PML EPRS1 FMNL1 GNL1 CANX HSPH1 VIRMA TRIP10 HSP90AA1 TNS1 NRDC SH3BP1 USP24 ZC3H13 KRT76 NAGK RBMX YTHDC1 EIF4G1 HDGF LSP1 CENPB PGK1 TPI1 DCAF8 MAP4K4 CAP1 PYGL SSB SNRNP200 TMX1 MCM2 RPS3 MVP HNRNPA1 CTNNA1 DNAJC5 IQGAP1 RBM12B AAK1 RTN4 PRKRA PRP4K CSTF3 XRN2 SQSTM1 UBR5 STIM1 DPYSL3 GPN1 MAP1B AHNAK BCKDHA CARHSP1 MATR3 VPS4B MYH9 PRKCQ APH1A SKIC2 VIM CDC42EP1 HSP90AB1 SLCO2B1 EPS15L1 LCP1 DDB2 VPS13C VCAN FKBP15 SYNPO2 PDHA1 UNC45A POGZ PAXX HACD3 RCC1 THRAP3 SRSF1 DYRK1B KLC2 CDK13 VCL ACSS2 PLXNC1 P2RY8 ABCF1 ATP13A3 CENPA CAD EEF2 HNRNPUL2 GPATCH8 REN CTNND1 RALY PLXDC2 SRRM1 MYEF2 JPT1 CGN TBC1D2B BCLAF1 PDHA2 HDGFL2 RMDN3 SRRM2 MYH11 RBM10 PTPRC SORT1 RPS6 EML3 STUB1 PEA15 PDCD4 ZFR RBM17 HMGN1 TPD52 TRIM28 ACACA U2AF2 DSP SRSF2 LSM14A PDLIM4 OSBPL3
